Paper: PMC6240954
Gene lists read by software from the paper's tables and supplementary files (Rummagene). Names were converted to human gene symbols, whatever the organism studied; row order is not kept.

Column: 12711_2018_421_MOESM3_ESM.docx-2-Closest_Gene
Caption: were characterized using the bioclimatic variables from the WorldClim database (http://www.worldclim.org/) (see Additional file **3**)  Additional file 3: Table S1. Environmental variables considered for the landscape genomic analysis. Table S2. FLK and hapFLK windows for the sub-continental groups after filtering steps. Overlapping or partially overlapping regions across the different geographical subdivisions are reported with the same letter as used for the population group (from a to m). Table S3. Selective sweeps of early adaptation. The bold values indicate overlap or partial overlap between comparisons. Table S4 Common regions between ROH and XP-EHH and/or FST analyses for the group of “fiber-producing” goat breeds and genes within these regions. Table S5. Common regions between ROH and XP-EHH and/or FST analyses for the group of “meat-producing” goat breeds and genes within these regions. Table S6. Common regions between ROH and XP-EHH and/or FST analyses for the group of “milk-producing” goat breeds and genes within these regions. Table S7. Top four regions detected for the coat color groups (Black, White and Red), indicated comparisons between the groups and genes located nearby these regions. Table S8. Results of the most significant associations involving the 57 filtered SNPs. For each SNP: SNP probe, genotype, genomic coordinate, associated environmental variable (“Env”) and scores and statistical test output values (“Gscore”, “WaldScore”, “Efron”, “AIC”, “Beta_0” and “Beta_1”) are reported. Table S9. List of genes located nearby (± 100 kb) the 57 filtered SNPs obtained by the landscape genomics analysis. Table S10. GO term biological processes. Table S11. MAF (minor allele frequency) and major allele of the 13 SNPs shared by Dry and Temperate/Continental groups. Table S12. Samβada significant results for the SNPs of the FST analyses. For each SNP probe: chromosome and position are reported, as well as Environment, G score, Wald Score, AIC, Abs_Beta1 and the Köppen group in which the SNP was detected by the FST analyses. Table S13. List of genes located nearby (± 100 kb) of the 65 SNPs selected with the FST approach and confirmed by Samβada. The * symbol indicates the SNPs with the highest value (> 0.999) also in landscape genomic analysis
Genes (52): ACTL9 AKR1D1 CDK5RAP1 CFAP43 CFTR CREB3L2 DBP DNAI3 DOK2 DPP9 ESF1 FAM53B FOXP1 FREM3 GP5 GPR35 GRM7 GUCY1A2 HOXC6 LECT2 LLPH LRP8 LUC7L MAB21L1 NBEA NOCT NOL4L NPPC NR3C1 P2RY12 PITX1 POLM RAD51B RBM19 RGS12 SCAPER SCYL3 SLC34A2 SLC38A9 SOX14 SOX6 SRPRB STX1B SYT4 TCP11L2 TMOD1 TNFSF18 TRPC6 XPO7 YIPF5 ZBTB46 ZC3H18

Column: 12711_2018_421_MOESM3_ESM.docx-3-Gene_Symbol
Genes (33): ALKBH4 BANP CA5A CLDN15 COL26A1 CUX1 DTX2 FIS1 HSPB1 IFT22 JPH3 KDR KIT KLHDC4 LRWD1 MDH2 MYL10 NAT16 ORAI2 PLOD3 POLR2J PRKRIP1 PRMT7 SH2B2 SLC7A5 SRRM3 SSC4D STYXL1 TMEM120A VPS35 YWHAG ZNHIT1 ZP3

Column: 12711_2018_421_MOESM3_ESM.docx-4-Gene_Symbol
Genes (18): AMPD1 AP4B1 BCAS2 BCL2L15 CSDE1 DCLRE1B DENND2C GSE1 HIPK1 NRAS OLFML3 PTPN22 SIKE1 SYCP1 SYT6 TRIM33 TSHB TSPAN2

Column: 12711_2018_421_MOESM3_ESM.docx-5-Gene_Symbol
Genes (16): ACSS2 AHCY ASIP CCDC85A DYNLRB1 EFEMP1 EIF2S2 GGT7 GSS ITCH MAP1LC3A MTIF2 NCOA6 PIGU RALY TP53INP2

Column: 12711_2018_421_MOESM3_ESM.docx-6-gene_symbol
Genes (61): ABHD16B ACSF3 ANKRD11 APOOL ARFRP1 AZI2 BNC2 CBFA2T3 CDH15 CDK10 CHMP1A CHMP4B CMC1 CNTLN CPNE7 DBNDD1 DEF8 DNAJC5 DPEP1 EEF1A2 EIF2S2 FANCA FNDC11 GMEB2 KCNQ2 LARGE1 LIME1 LKAAEAR1 MYT1 NPBWR2 OPRL1 PPDPF PRPF6 PTK6 RALY RGS19 RPL13 RTEL1 SAMD10 SLC22A31 SLC2A4RG SOX18 SPATA2L SPG7 SPIRE2 SRMS STMN3 SYN3 TCEA2 TCF25 TIMP3 TNFRSF6B TPD52L2 UCKL1 VPS9D1 ZBTB46 ZCWPW2 ZGPAT ZNF276 ZNF341 ZNF512B

Column: 12711_2018_421_MOESM3_ESM.docx-8-gene_symbol
Genes (153): ABCB5 ABCB8 ADCK5 AEBP1 AHCYL2 AIMP1 AMZ1 ANKMY1 ARL8A ASIC3 ATG9B B3GNT4 BCL7A BLVRA BOP1 BRAT1 CA11 CAPN10 CATSPERQ CCN6 CCT6B CDK5 CELF2 CFAP126 CGAS COLEC10 COPS7B CPSF1 DBP DGAT1 DIABLO DIS3L2 DNAJC5 DOCK9 DUSP28 DUSP4 EMX2 ERP29 EVA1C EXOSC4 FAM135A FAM229B FBXL6 FUT1 GCK GIMD1 GNA12 GPAA1 GPC1 GPR35 GPR37L1 HGH1 HMG20A HSF1 IFNGR1 IFT80 IGF2 IL20RA IL22RA2 INS IQCE IZUMO1 KANK2 KCMF1 KCNH2 KCNMA1 KIF1A LAMA4 LDLR LGR6 LIG3 LIN28A LINGO1 LKAAEAR1 LMTK3 LRRC43 MAF1 MAMSTR MAPKAPK5 MED9 MLXIP MPZ MROH1 MTG1 MYL7 MYT1 N4BP1 NAA25 NAV1 NOS3 NPBWR2 NPPC NR1I3 NRF1 NTN5 NYAP2 OPLAH OPRL1 OSBPL8 PAXBP1 PCP4L1 PDE6D PEMT POLD2 POLM PRPF6 PTPN7 PTPRB PTPRK PTPRR RAI1 RASD1 RGS19 RNPEPL1 RPL18 SACK1E SAMD10 SCRT1 SCX SDHC SHARPIN SLC30A4 SLC4A2 SLC52A2 SMARCA4 SMKR1 SOX18 SP8 SPACA4 SPATC1 SPC24 SPHK2 SPRN SQOR STRIP2 SULT2B1 SYNJ1 TCEA2 TCF7L1 TH TMEM116 TNKS TOMM40L TRIP12 TUBE1 UCKL1 USP6NL VPS33A WDR97 YAP1 YKT6 ZNF512B ZNF830
